Gene lists read by software from the paper's tables and supplementary files (Rummagene). Names were converted to human gene symbols, whatever the organism studied; row order is not kept.

Genes (17): PLAG1, CCND2, FXN, HOMER1, EML6, BPNT2, HMGA1, NCAPG, PENK, IGFBP5, SNTG1, TIGAR, XKR4, RYR1, LPIN2, SAMD12, PRKD3
Column: ijms-25-07147.nxml-Table_2-Category

Genes (18): WWOX, S100A10, SORL1, XKR4, MYLK2, ELOVL5, SCD, CAST, AP2S1, PLAAT3, TMEM236, TRDN, PLAGL2, CAPN1, CAPN5, CASP2, PLAG1, ASAP1
Column: ijms-25-07147.nxml-Table_3-Category

Paper: PMC11240973
